Paper: PMC4695063
Gene lists read by software from the paper's tables and supplementary files (Rummagene). Names were converted to human gene symbols, whatever the organism studied; row order is not kept.

Column: oncotarget-06-28327-s003.xlsx-Fig5value-Gene; oncotarget-06-28327-s003.xlsx-Fig5value-Gene_1
Caption: which were at least covered by 4 normal reads and 4 variant were conserved. **Supplementary Table 2**
Genes (57): AIF1L, ANKRD36, ARHGAP40, ARHGEF18, ASPG, ATP5PB, CBY3, CCDC80, CD320, CFAP91, CYC1, DYSF, EXOSC8, EYS, F8, FBN3, GBGT1, GLG1, GLOD4, H2BC3, IFFO1, IGDCC4, IL27RA, KDM7A, LTN1, MAGEA6, MAP2K3, MELTF, MSI1, MUC4, NIT2, NKAP, NR1H4, NUDT13, PAX9, PCDHA2, PCNX3, PLEKHH1, PNMA3, PSME2, PTPN1, R3HDM1, RPL23A, SH2D7, SLC35F4, ST6GALNAC2, TCHHL1, TMEM255B, TNFRSF13B, TP53, TPSG1, TYW3, VPS35L, WDFY3, ZBTB18, ZNF485, ZNF804A

Column: oncotarget-06-28327-s003.xlsx-VEPAnnot-HGNC
Caption: which were at least covered by 4 normal reads and 4 variant were conserved. **Supplementary Table 2**
Genes (59): AIF1L, ANKRD36, ARHGAP40, ARHGEF18, ASPG, ATP5PB, CBY3, CCDC80, CD320, CELA1, CFAP91, CTCF, CYC1, DYSF, EXOSC8, EYS, F8, FBN3, GBGT1, GLG1, GLOD4, H2BC3, IFFO1, IGDCC4, IL27RA, KDM7A, LTN1, MAGEA6, MAP2K3, MELTF, MSI1, MUC4, NIT2, NKAP, NR1H4, NUDT13, PAX9, PCDHA2, PCNX3, PLEKHH1, PNMA3, PSME2, PTPN1, R3HDM1, RPL23A, SH2D7, SLC35F4, ST6GALNAC2, TCHHL1, TMEM255B, TNFRSF13B, TP53, TPSG1, TYW3, VPS35L, WDFY3, ZBTB18, ZNF485, ZNF804A

Column: oncotarget-06-28327-s003.xlsx-VEPAnnot-Gene
Caption: which were at least covered by 4 normal reads and 4 variant were conserved. **Supplementary Table 2**
Genes (58): AIF1L, ANKRD36, ARHGAP40, ARHGEF18, ASPG, ATP5PB, CBY3, CCDC80, CD320, CELA1, CFAP91, CTCF, CYC1, DYSF, EXOSC8, EYS, F8, FBN3, GBGT1, GLG1, GLOD4, IFFO1, IGDCC4, IL27RA, KDM7A, LTN1, MAGEA6, MAP2K3, MELTF, MSI1, MUC4, NIT2, NKAP, NR1H4, NUDT13, PAX9, PCDHA2, PCNX3, PLEKHH1, PNMA3, PSME2, PTPN1, R3HDM1, RPL23A, SH2D7, SLC35F4, ST6GALNAC2, TCHHL1, TMEM255B, TNFRSF13B, TP53, TPSG1, TYW3, VPS35L, WDFY3, ZBTB18, ZNF485, ZNF804A
